Paper: PMC10120045
Gene lists read by software from the paper's tables and supplementary files (Rummagene). Names were converted to human gene symbols, whatever the organism studied; row order is not kept.

Column: pnas.2219339120.sd02.xlsx-Dataset_S2A-Gene_name
Caption: Dataset S02 (XLSX)  Click here for additional data file
Genes (59): ACTN1, ACTN4, ANXA1, ANXA11, ANXA5, ANXA7, ARF1, CNN2, CNN3, CPSF6, CSDE1, DDX1, DDX17, DDX3X, DDX5, DHX9, EEF1D, EIF3L, ELAVL1, ERH, EWSR1, EZHIP, FKBP4, FLNC, FUBP1, FUS, G3BP1, HDGF, HMGB1, HNRNPA2B1, HNRNPC, HNRNPD, HNRNPK, HNRNPR, HNRNPU, HSPB1, ILF3, KHSRP, LMNA, MATR3, MCM2, MCM3, NME1, NONO, PABPC1, PARP1, PCBP1, PHPT1, RBM14, RBM3, RBM4, RBMX, SF3B1, SFPQ, TBCB, TGM2, TRAPPC14, XRCC6, ZFR

Column: pnas.2219339120.sd02.xlsx-Dataset_S2B-Gene_name
Caption: Dataset S02 (XLSX)  Click here for additional data file
Genes (431): ABCF1, ACAA1, ACACA, ACLY, ACOT7, ACTB, ACTG1, ACTN1, ACTN4, ADAR, ADH5, ADK, ADRM1, AGPS, AHCY, AIMP2, ALDH18A1, ALDH2, ALDOA, ALYREF, ANXA1, ANXA11, ANXA2, ANXA5, ANXA6, ANXA7, AP1B1, APEX1, APOB, ARF1, ARF4, ARF6, ARPC3, ARPC5, ASNS, ASPH, ATP5PO, BAG2, BCAT1, BID, BLM, BLVRB, BOLA2, BOLA3, BTAF1, BUB3, BUD31, C19orf33, C1QBP, C6orf58, CALR, CALU, CAP1, CAPZB, CASP3, CAV1, CBX3, CCN1, CCN6, CCNL1, CCT6A, CDC42, CDV3, CIAO1, CKAP4, CKS1B, CLIC1, CLIC4, CNBP, CNN2, CNN3, COPA, COPB1, COTL1, CPNE3, CPSF6, CRKL, CSDE1, CSE1L, CSN3, CSRP1, CSRP2, CSTF1, CTBP1, CTBP2, CYCS, DBNL, DDAH2, DDB1, DDOST, DDX1, DDX17, DDX21, DDX3X, DDX46, DDX5, DENR, DHCR7, DHRS2, DHX15, DHX9, DNMT1, DPM3, DUT, EEF1A1, EEF1B2, EEF1D, EEF1G, EEF2, EFHD2, EIF1, EIF3B, EIF3D, EIF3F, EIF3G, EIF3H, EIF3I, EIF3L, ELAVL1, EMD, ERH, EWSR1, EZHIP, FADS2, FAS, FEN1, FHL1, FHL2, FHL3, FKBP3, FKBP4, FLNA, FLNB, FLNC, FSCN1, FTO, FUBP1, FUS, FXR1, G3BP1, G6PD, GALE, GANAB, GAR1, GFPT1, GGCT, GMFB, GNAI2, GNAI3, GNPNAT1, GSTM3, GSTP1, H1-0, H1-10, H2AX, H2AZ2, HACD3, HADHA, HADHB, HAT1, HDAC1, HDAC2, HDGF, HK1, HLA-A, HLA-C, HMGA1, HMGB1, HMGCL, HMGN2, HNRNPA2B1, HNRNPC, HNRNPD, HNRNPF, HNRNPK, HNRNPL, HNRNPM, HNRNPR, HNRNPU, HSD17B10, HSPA9, HSPB1, HSPB8, IL18, ILF2, ILF3, IPO5, IPO7, KHSRP, KIF2C, KIF4A, KPNB1, LASP1, LBR, LDHA, LDHB, LIMA1, LIMS1, LMNA, LMNB1, LPP, LUC7L, MAP1B, MAP4, MATR3, MBNL1, MBOAT7, MCCC1, MCM2, MCM3, MCM5, MCM6, MCM7, MEMO1, MIF, MOXD1, MT-CYB, MTA2, MTCH2, MTPN, MTREX, MYH9, MYL1, MYL6, NASP, NAT10, NENF, NFKB2, NME1, NME2, NONO, NOP58, NPLOC4, NPM1, NPM3, NRDC, NSUN2, NUCB2, NUMA1, NUP85, OLA1, OSTC, OTUB1, P4HB, PA2G4, PABPC1, PAFAH1B1, PAIP1, PALLD, PALM2AKAP2, PARK7, PARP1, PBK, PCBP1, PCBP2, PCCA, PCNA, PDIA3, PDIA6, PEA15, PEF1, PFDN2, PGAM5, PGK1, PHB1, PHF5A, PHGDH, PHPT1, PLEC, PLIN3, PPIA, PPIB, PPIH, PPIL4, PPM1G, PPP1CA, PPP1CB, PPP4C, PRDX1, PRDX2, PRDX3, PRDX5, PRDX6, PRKDC, PRMT1, PRPF19, PSMD1, PSMD2, PSMD6, PSMD9, PSMF1, PTBP1, PTGIS, RAB10, RAB1A, RAB6B, RAB7A, RAC1, RACK1, RALY, RAN, RAP1B, RBBP7, RBM14, RBM22, RBM3, RBM39, RBM4, RBM5, RBMX, RBMX2, RBX1, RCC1, RCC2, RCN1, RDH11, RFC3, RGS11, RHOA, RHOC, RNPS1, RP9, RPL14, RRAS2, RRM1, RRP12, RRS1, RSRC2, RTCB, RTF2, S100A6, SAE1, SAR1B, SCP2, SCRN1, SERF2, SF3B1, SF3B4, SFPQ, SKP1, SMNDC1, SND1, SNRPD1, SNRPD2, SNX1, SP1, SPAG1, SPTBN1, SREK1, SRP14, SRP19, SRRM1, SRRM2, SRRT, SRSF1, SRSF2, SRSF3, SRSF4, SRSF6, SRSF7, SRSF9, SSRP1, STAT1, STAU1, STIP1, STMN2, STRAP, STT3A, SUMF1, SURF4, SVBP, SYK, SYNC, SYNE1, TAF15, TBCA, TBCB, TBCC, TBL3, TFRC, TGM2, TIGAR, TKT, TLN1, TMA7, TNPO1, TOMM40, TOP1, TOP2A, TPM3, TPT1, TRA2B, TRAPPC14, TRIM21, TRIM28, TRIP6, TSFM, TSN, TUFM, TWF1, TWF2, TXNL1, TYRP1, U2AF1, U2AF2, U2SURP, UBA1, UBE2I, UBE2M, UGDH, ULBP3, UQCRC1, UQCRC2, VAPA, VAPB, VASP, VBP1, VDAC1, VDAC2, VDAC3, VPS29, VSX2, WBP2, WDR1, WDR18, WDR82, XPO1, XRCC5, XRCC6, ZFR, ZYX

Column: pnas.2219339120.sd03.xlsx-Dataset_S3A-Gene_names
Caption: Dataset S03 (XLSX)  Click here for additional data file
Genes (54): AHSA1, ALDOA, ANXA3, ANXA6, BAG2, BAG3, CAPG, CCT6A, CSE1L, DDX3X, EEF1D, EIF3A, EIF3C, FKBP1A, FKBP4, FLII, FLNC, FUBP1, G3BP1, G3BP2, GAPDH, HINT1, IGF2BP1, IGF2BP3, IPO5, IPO7, IPO8, IPO9, KPNA2, KPNA4, KPNB1, MVP, MYG1, NME1, NUDC, PABPC1, PABPC4, PAFAH1B2, PARP4, PEBP1, PLIN3, PSMD6, STIP1, STMN1, SYK, SYNC, TAX1BP3, TKT, TNPO1, TPP2, TPT1, WDR1, XPO1, XPOT

Column: pnas.2219339120.sd03.xlsx-Dataset_S3B-Gene_name
Caption: Dataset S03 (XLSX)  Click here for additional data file
Genes (586): ABCD3, ABCE1, ABCF1, ACAA1, ACACA, ACKR3, ACLY, ACSL3, ACSL4, ACTB, ACTG1, ACTN1, ACTN4, ADAM9, ADAR, ADH5, ADPGK, ADRM1, AGFG1, AGPS, AGRN, AHCY, AHSA1, AIFM1, AIMP2, ALCAM, ALDH18A1, ALDH2, ALDOA, ANKH, ANO6, ANXA1, ANXA2, ANXA3, ANXA5, ANXA6, AP2B1, ARCN1, ARF1, ARL8A, ARPC2, ARPC3, ARPC4, ATP6V0A1, ATXN10, AXL, B3GALT4, BAG2, BAG3, BAG6, BASP1, BCAM, BMP1, BOLA2, BPNT1, BST2, BTAF1, BUB3, C19orf33, C1QBP, C6orf58, CALD1, CALR, CALU, CAND1, CAP1, CAPG, CAPZB, CAV1, CBR1, CBS, CBX3, CBX5, CCN1, CCN2, CCT6A, CD109, CD151, CD276, CD44, CD55, CD58, CD59, CD63, CD70, CD99, CDC37, CDC42, CDCP1, CDK1, CDKN2A, CKAP4, CLIC1, CLIC4, CLU, CMC2, CNBP, CNN2, CNN3, COG3, COL4A5, COPA, COPB1, COPB2, COPG1, COPS4, CPNE1, CPNE3, CPSF6, CPT1A, CRIM1, CRIP2, CRKL, CRTAP, CSDE1, CSE1L, CSF1, CSN3, CSPG4, CSRP1, CUL4B, CYB5B, CYRIB, DAG1, DBNL, DCTN2, DDB1, DDOST, DDX1, DDX17, DDX21, DDX23, DDX3X, DDX46, DDX5, DHCR7, DHX15, DHX30, DHX36, DHX9, DNM1L, DRG1, DSC2, DSG2, DUT, EBP, ECE1, ECPAS, EDIL3, EEF1A1, EEF1B2, EEF1D, EEF1G, EEF2, EFNB1, EGFR, EHD1, EHD2, EIF3A, EIF3B, EIF3C, EIF3D, EIF3E, EIF3G, EIF3I, EIF3L, ELP2, EPHA2, EPHA5, EPHA7, EPHB2, EPHB4, EPPK1, ERBB2, ERO1A, ERP44, ESYT1, F11R, FADS1, FADS2, FAF2, FAS, FAT4, FBN1, FEN1, FGF2, FHL1, FHL2, FKBP1A, FKBP4, FLII, FLNA, FLNB, FLNC, FLOT1, FN1, FOLR1, FRAS1, FSCN1, FUBP1, FUBP3, FZD2, G3BP1, G3BP2, G6PD, GALK1, GANAB, GAPDH, GAS1, GBP1, GCN1, GFM1, GFPT1, GIPC1, GLRX3, GNAI2, GNAI3, GNS, GPC1, GPD2, GPRC5A, GSPT2, GSTM3, GSTP1, H1-0, H1-10, HACD3, HADHA, HARS1, HCCS, HINT1, HK1, HK2, HLA-A, HLA-B, HLA-C, HMGN2, HNRNPC, HNRNPD, HNRNPF, HNRNPK, HNRNPL, HNRNPM, HNRNPR, HNRNPU, HPRT1, HSD17B10, HSPA9, HSPB1, HTRA1, HTRA3, HUWE1, IDH3A, IGF1R, IGF2BP1, IGF2BP3, IGF2R, IGSF3, ILF2, ILF3, ILK, INF2, IPO5, IPO7, IPO8, IPO9, ISG15, ISOC1, JAG1, KHSRP, KIF5B, KPNA2, KPNA4, KPNB1, KTN1, KYNU, L1CAM, LAMA4, LAMA5, LAMB1, LAMC1, LAMP1, LAMP2, LARP1, LASP1, LDHA, LDHB, LDLR, LIMA1, LIMD1, LIMS1, LMAN1, LMNA, LOXL2, LPP, LRP1, LSS, LTBP1, MACF1, MAP1B, MAP4, MATR3, MCAM, MCCC1, MCM3, MCM5, MCM6, MEGF9, MET, MGST1, MGST3, MICB, MISP, MMS19, MPRIP, MPZL1, MRC2, MSMO1, MT-CYB, MTAP, MTCH2, MVP, MYADM, MYG1, MYH10, MYH9, MYL1, MYL6, MYL9, MYO1B, MYO1C, MYO1E, MYOF, MYORG, NDRG1, NEGR1, NID1, NME1, NONO, NOP58, NPLOC4, NPM1, NPNT, NPR3, NPTN, NQO1, NRCAM, NRDC, NRP1, NRP2, NSUN2, NUDC, NUMA1, NUMB, NUP93, OGT, OLA1, OLR1, OPA1, OSMR, OTUB1, OXSR1, P3H1, P4HB, PA2G4, PABPC1, PABPC4, PAFAH1B1, PAFAH1B2, PAIP1, PALLD, PARK7, PARP1, PARP4, PARVB, PCBP1, PCBP2, PCCA, PCCB, PCDH7, PCNA, PDGFC, PDIA3, PDIA6, PEBP1, PFDN5, PGK1, PGM1, PGM3, PHGDH, PLAUR, PLEC, PLIN3, PLOD1, PLOD2, PLS1, PODXL, PON2, PPIA, PPIB, PPIL4, PPP1R12A, PPP6R3, PPT1, PRDX1, PRDX2, PRDX3, PRDX4, PRDX5, PRDX6, PRKDC, PRMT1, PROCR, PRPF19, PRPS1, PSMD1, PSMD2, PSMD4, PSMD6, PSMD9, PSMF1, PSMG1, PTBP1, PTGES, PTGFRN, PTK7, PTPRF, PTPRJ, PTPRK, PTPRS, PVR, PXDN, PYGB, PYGL, RAB10, RAB14, RAB1A, RAB2A, RAB32, RAB34, RAB5C, RAB6B, RAB7A, RACK1, RAI14, RAN, RAP1B, RAP1GDS1, RBBP7, RBM39, RBP2, RCC1, RCC2, RCN1, REEP5, RFC2, RFC3, RGS11, RHOG, RNPS1, ROBO1, ROCK2, RPL14, RPN1, RPN2, RRAGA, RRAGC, RRM1, RTCB, RTN4, S100A6, SBDS, SCRIB, SDHA, SEC13, SEPTIN7, SEPTIN9, SERF2, SERPINE1, SET, SF3B1, SFPQ, SFXN1, SIRPA, SKP1, SLC1A4, SLC30A1, SMC2, SMC4, SMOC1, SND1, SNRPD3, SNX1, SPECC1, SPTBN1, SRP14, SRP19, SRP68, SRP72, SRPRB, SRRM1, SRRM2, SRSF1, SRSF2, SRSF3, STAT1, STAT3, STIP1, STMN1, STOM, STRAP, STT3A, STT3B, SUMO4, SURF4, SYK, SYNC, TAX1BP3, TBL3, TES, TFPI, TFRC, TGM2, THSD4, THY1, TIMP3, TKT, TLN1, TMA7, TNPO1, TOM1, TOP1, TPBG, TPD52L2, TPM3, TPM4, TPP2, TPR, TPT1, TRAP1, TRIM28, TRIO, TRIP6, TRMT1, TUFM, TXNL1, TXNRD1, TYRO3, TYRP1, U2AF1, U2AF2, U2SURP, UAP1, UBA1, UBA6, UBAP2, UBR4, UBXN1, UGDH, ULBP2, ULBP3, UMPS, UQCRC1, UQCRC2, USO1, USP9X, UTP20, VAPA, VASN, VASP, VAT1, VBP1, VCL, VDAC1, VDAC2, VDAC3, VPS35, VPS39, WDR1, WNT5A, XPO1, XPO7, XPOT, XRCC5, XRCC6, ZYX

Column: pnas.2219339120.sd01.xlsx-Dataset_S1B-Gene_name
Caption: Dataset S01 (XLSX)  Click here for additional data file
Genes (879): AAAS, AAGAB, AAMP, AASS, ABCB7, ABCD3, ABCE1, ABCF1, ABCF2, ACAA1, ACACA, ACAD9, ACADM, ACAT1, ACBD3, ACLY, ACOT2, ACOT7, ACSL4, ACTB, ACTG1, ACTN4, ADA, ADAR, ADD1, ADH5, ADK, ADRM1, AGK, AGPS, AHCY, AHSA1, AIFM1, AIMP1, AIMP2, AIP, ALDH18A1, ALDH2, ALDH5A1, ALDOA, ALDOC, AMOT, ANLN, ANXA11, ANXA2, ANXA6, AP1B1, AP1G1, APEX1, ARAF, ARCN1, ARF1, ARF4, ARF5, ARL2, ARPC3, AS3MT, ASNS, ATG3, ATG4B, ATP5MG, ATP5PD, ATP5PO, ATXN10, ATXN2, ATXN3, AURKA, BAG2, BAG3, BAG4, BAZ2A, BCAT1, BCCIP, BDH2, BID, BMS1, BOLA1, BOLA2, BOLA3, BOP1, BORA, BPNT1, BRAT1, BRCC3, BTAF1, BTF3, BUB3, C1QBP, CALU, CAND1, CAP1, CAPZB, CARF, CARM1, CASP2, CASP3, CBR1, CBR3, CBS, CBX3, CBX5, CCAR1, CCN6, CCNL1, CCS, CCT6A, CDC37, CDC42, CDC42EP1, CDC5L, CDC73, CDK12, CDK4, CDK5, CHAF1B, CHD4, CHEK2, CHERP, CHMP5, CIAO1, CKAP2, CKAP5, CKS1B, CLCC1, CLIC1, CLIC4, CLPP, CLPX, CLU, CMBL, CMC2, CMC4, CMTR1, CNN2, CNN3, CNOT1, COIL, COMT, COPA, COPB1, COPB2, COPE, COPG1, CORO7, COX17, COX5A, CPNE1, CPNE3, CPSF3, CPSF6, CRIPT, CRKL, CRLF3, CSDE1, CSE1L, CSK, CSN3, CSRP2, CSTF1, CTBP1, CTBP2, CTCF, CUL4B, CWF19L1, CYCS, CZIB, DBNL, DCAF7, DCTN1, DCTN5, DCUN1D5, DCXR, DDAH2, DDB1, DDOST, DDX1, DDX17, DDX18, DDX20, DDX21, DDX23, DDX3X, DDX46, DDX5, DDX52, DDX54, DDX6, DECR1, DEK, DENR, DFFA, DHCR7, DHFR, DHX15, DHX30, DHX36, DHX9, DIDO1, DIS3, DKC1, DLD, DNAAF2, DNMT1, DNPH1, DPM3, DRG1, DSC2, DSG2, DUS3L, DUT, EBNA1BP2, ECH1, ECI1, ECI2, EDC3, EDC4, EDF1, EEF1A1, EEF1B2, EEF1D, EEF1G, EEF2, EFNB1, EGLN1, EIF1, EIF2D, EIF3A, EIF3B, EIF3C, EIF3D, EIF3F, EIF3G, EIF3H, EIF3I, EIF3K, EIF3L, EIF3M, ELAVL1, ELOB, ELOC, ELP1, ELP2, EMC8, EMD, ENAH, EPS15, ERAL1, ERH, ERO1A, ERP29, ERP44, ETFA, ETFB, EWSR1, FADS1, FADS2, FAF2, FAHD1, FAS, FBXO22, FDPS, FEN1, FHL1, FKBP3, FKBP4, FKBP5, FKBP8, FLII, FLNA, FLNB, FLNC, FMR1, FSCN1, FTO, FUBP1, FUBP3, FUS, FXR1, FXR2, G3BP1, G6PD, GALK1, GAMT, GANAB, GAR1, GATB, GATD3, GFM1, GFPT1, GGCT, GINS3, GLMN, GLOD4, GLRX3, GLRX5, GMDS, GMFB, GMPPA, GMPPB, GNAI2, GNAI3, GNB1L, GNL3, GNPNAT1, GOPC, GPD2, GPHN, GPKOW, GPX1, GRB10, GRB2, GRHPR, GRSF1, GRWD1, GSK3B, GSPT2, GSTM3, GSTP1, GTF2I, GYS1, H1-10, H2AZ2, HACD3, HADHA, HADHB, HARS1, HAT1, HAUS7, HCCS, HCFC1, HDAC1, HDAC2, HDGF, HDHD5, HELLS, HIBCH, HK1, HK2, HLA-A, HLA-C, HMGA1, HMGA2, HMGCL, HMGN2, HMOX2, HNRNPC, HNRNPD, HNRNPF, HNRNPK, HNRNPL, HNRNPM, HNRNPR, HNRNPU, HPF1, HPRT1, HSD17B10, HSDL2, HSPA9, HSPB1, HUWE1, ID4, IDH3A, IDH3B, IDI1, ILF2, ILF3, ILK, ILKAP, IPO4, IPO5, IPO7, IRS4, ISCA2, ISCU, ISOC1, ITPA, ITPK1, KHSRP, KIF11, KIF1C, KIF22, KIF2A, KIF2C, KIF4A, KIF5B, KIFC1, KPNB1, KRI1, LAGE3, LARP1, LARP4, LARP7, LAS1L, LASP1, LBR, LDHA, LDHB, LETM1, LIMD1, LIMD2, LLPH, LMAN2, LMNB1, LPP, LSM12, LUC7L, LYRM7, MAEA, MAP1B, MAP4, MATR3, MAVS, MCCC1, MCCC2, MCM2, MCM3, MCM4, MCM5, MCM6, MCM7, MCMBP, MCTS1, MDC1, MEMO1, MGME1, MGST3, MIF, MMAB, MOV10, MPI, MRI1, MRM3, MRPL58, MSH6, MT-CYB, MTA2, MTAP, MTCH2, MTPAP, MTPN, MTREX, MYH10, MYH9, MYL6, NAA10, NAA15, NAA40, NAA50, NAF1, NASP, NAT10, NBDY, NCBP1, NCBP2, NCDN, NDRG1, NDRG3, NEK9, NEMP1, NFKB2, NFS1, NFU1, NHP2, NIP7, NIT1, NKAP, NKRF, NLE1, NME1, NME2, NOA1, NOC4L, NOL11, NOM1, NONO, NOP16, NOP2, NOP56, NOP58, NOSIP, NPM1, NPM3, NRDC, NSA2, NSDHL, NSUN2, NTPCR, NUBP1, NUCKS1, NUFIP2, NUMA1, NUP35, NUP43, NUP62, NUP85, NVL, OAT, OLA1, OSBP, OSGEP, OTUB1, OXSR1, PA2G4, PABPC4, PAFAH1B1, PAIP1, PALLD, PARG, PARK7, PARP1, PAWR, PAXX, PBK, PCBP1, PCBP2, PCBP3, PCCA, PCNA, PDCD11, PDCD2, PDE12, PDIA3, PDIA4, PDIA6, PDS5A, PEF1, PELO, PEPD, PFDN2, PGAM5, PGK1, PGM3, PGP, PHB1, PHB2, PHF3, PHF5A, PHF6, PHGDH, PHPT1, PIN4, PINX1, PLCG1, PLD3, PLK1, PMM2, PMPCB, PNO1, PNPT1, POLR1F, POLR2A, POLR2B, POLR3C, POP1, PPIA, PPIB, PPIF, PPIG, PPIH, PPIL4, PPM1G, PPME1, PPP1CA, PPP1CB, PPP2R1A, PPP5C, PPP6R3, PRDX1, PRDX2, PRDX3, PRDX4, PRDX5, PRDX6, PREP, PRKDC, PRMT1, PRPF19, PRPS1, PRPS2, PSMD1, PSMD2, PSMD3, PSMD4, PSMD6, PSMD9, PSME2, PSME3, PSME3IP1, PSMF1, PSMG1, PSMG2, PTBP1, PTCD3, PUM1, PYCR2, QTRT2, RAB10, RAB13, RAB14, RAB1A, RAB5C, RAB6B, RAB7A, RAB8A, RAC1, RACK1, RAD50, RAN, RAP1B, RBBP7, RBM14, RBM15, RBM25, RBM28, RBM3, RBM39, RBM4, RBM5, RBMX, RBMX2, RBP2, RBX1, RCC1, RCC1L, RCC2, RCL1, RCN1, RDH11, RFC1, RFC2, RFC3, RFC4, RFC5, RGPD3, RGS11, RHOA, RIF1, RIOK2, RIOX2, RNF14, RNPS1, RO60, ROCK1, RP9, RPA1, RPAP2, RPAP3, RPE, RPF2, RPL14, RPN1, RPP30, RRAS2, RRM1, RRP1, RRP12, RRP1B, RRP36, RRP8, RRS1, RSRC1, RSRC2, RTCA, RTCB, RTF2, RTRAF, RUFY1, SAAL1, SAE1, SAFB, SAFB2, SAMM50, SAR1B, SART3, SBDS, SCD, SCML2, SCO2, SCP2, SCRN1, SDE2, SDHA, SEC13, SEPTIN7, SERF1A, SERF2, SETD2, SF3A3, SF3B1, SF3B3, SF3B6, SFPQ, SFXN1, SFXN3, SGTA, SHC1, SKP1, SLC25A10, SLIRP, SLK, SLTM, SMC1A, SMC2, SMC3, SMC4, SMC5, SMNDC1, SMU1, SND1, SNIP1, SNRPD2, SNRPD3, SNX1, SNX27, SNX3, SNX5, SNX9, SON, SP1, SPAG1, SPART, SPCS2, SREK1, SRP14, SRP19, SRP68, SRP72, SRPK1, SRPRB, SRRM1, SRRM2, SRRT, SRSF1, SRSF2, SRSF3, SRSF4, SRSF6, SRSF7, SRSF8, SRSF9, SSBP1, SSRP1, SSU72, STAU1, STIP1, STK26, STMN1, STRAP, STT3A, STT3B, STUB1, SUMF1, SUMO2, SUPV3L1, SURF4, SVBP, SYK, SYNC, SYNE1, SYNM, TAB1, TAB2, TACC3, TARBP2, TBCA, TBCB, TBCC, TBCE, TBL2, TBL3, TECR, TES, TFAM, TFB2M, TFRC, THOC2, THOC3, THOP1, TIGAR, TIMM44, TIMM50, TIPRL, TLN1, TMA7, TMED9, TNPO1, TOMM34, TOMM40, TOP1, TOP2A, TOP2B, TP53, TPR, TPT1, TPX2, TRA2A, TRA2B, TRAP1, TRAPPC14, TRIM28, TRIP6, TRMT1, TRMT1L, TRUB1, TSFM, TSN, TSR1, TTC1, TTC4, TTF2, TUFM, TXLNG, TXNL1, TXNRD1, TXNRD2, U2AF1, U2AF2, U2SURP, UBA1, UBA3, UBA6, UBAP2, UBE2A, UBE2C, UBE2I, UBE2M, UBE2O, UBFD1, UBR7, UBXN1, UBXN7, UCHL1, UCHL5, UGDH, UHRF1, UMPS, UPF1, UQCR10, UQCRC1, UQCRC2, UQCRH, USO1, USP9X, UTP18, UTP20, VAPA, VAPB, VAT1, VBP1, VDAC1, VDAC2, VDAC3, VPS29, VPS35, VRK1, WAPL, WBP2, WDHD1, WDR1, WDR18, WDR26, WDR3, WDR36, WDR43, WDR6, WDR75, WDR77, WDR82, XIAP, XPO1, XPO5, XPOT, XRCC5, XRCC6, XRN2, ZC3HC1, ZFR, ZNF22, ZNRD2
